Paper: PMC4359779
Gene lists read by software from the paper's tables and supplementary files (Rummagene). Names were converted to human gene symbols, whatever the organism studied; row order is not kept.

Column: 12864_2015_1358_MOESM2_ESM.xlsx-Table_S2-Supplementary_Table_2_RNAs_potentially_controlled_by_RNA_turnover
Genes (537): EVA1C PURB INO80D H3C1 H2AC17 CDK12 H4C12 CDPF1 CCDC59 PCNX4 KLHL18 PHACTR4 PGBD1 TBC1D22B PHF12 ARL5B ZNF524 WDR76 LRRC57 MDM4 NFX1 ABHD13 ZNF182 DHFR2 DFFB NHS UMPS GPATCH11 CCDC82 SLC41A1 CREB1 EID2 ASXL2 NUP42 DNAAF10 RIC8B SLC25A36 CYB5R5 SMG8 SFR1 AP4S1 RABGEF1 LIN9 ZDHHC7 REV3L FASTKD5 THRB ZNF142 EREG CEP63 FIZ1 ABHD5 MINPP1 SETD4 NECAP1 TCP11L1 ZCCHC8 H2AC7 C9orf85 METTL23 C8orf76 KIF24 TBC1D2 DHRS3 SASS6 PLEKHM3 THAP9 ZYG11A HACE1 URB1 COQ10B ZC3HAV1L GPALPP1 CACNB1 THAP5 ASB8 SHPK SP4 WDR33 RILPL1 TNRC6B HOMEZ ARMC8 CBLL1 NCOA7 LRRC8D VCPIP1 CNKSR3 NFE2L2 WSB1 MBIP ZNF146 ZNF181 LYSMD3 ZNF462 INTS12 PEX13 PPCDC ANKRD50 SAV1 KPNA5 PIF1 MEIS1 THAP12 NFYA RAB23 FOXJ3 STX6 FAM120C ZBED6 OTUD4 HBP1 RAD1 PNPLA3 ANKZF1 DAGLB DNAJC16 ZNF45 ZFP64 KRABD4 H2AC12 SFXN5 TMEM167B TK2 TNFRSF10A SMIM15 NOL12 CCDC18 GPATCH1 ABTB2 TGFB2 UBN2 CCDC117 SNAPC1 CRCP PALB2 ZNF227 UHRF2 TOGARAM1 MTPAP NUDT12 MAPK7 ADARB2 ZNF195 RBSN FBXO33 FAM161A TGS1 RFX2 ABRAXAS2 TSTD2 DDX20 SLC71A1 ING3 SPIN4 C1GALT1 MDM2 SIM2 SECISBP2L GOSR1 IRGQ ZMYM6 MTERF3 RAD52 GGA3 H4C11 TMEM127 PDCD7 TRMT61B VPS37C TUFT1 C4orf46 EIF2AK3 TOLLIP PCNT KLHL9 GEN1 ANAPC10 TAF3 PUS10 MAVS USP37 PDCL ST3GAL3 CYP20A1 PRR3 CCDC93 TSEN2 RBAK POLR1G SOCS7 KIFBP CSAD VPS4B STRN3 FBXO28 DBR1 CYBC1 GIN1 BCL9 MCPH1 ARMCX5 RAD51 PNISR BAG4 MDN1 SCNM1 MBTD1 LIN54 ADAT1 HIF1AN SLFN12 ZFP90 METTL25B TUBGCP6 BCL2L2 CENPO KHDC4 C1orf52 MTERF4 LRRC1 ZNF875 PEAK1 RNF182 TBC1D9 LAMA4 THUMPD1 GLCCI1 HSPBAP1 MZF1 ZNF280C SERPINB8 ZBTB33 ZBTB11 NDEL1 TADA2A UVRAG RANBP6 DHX35 RP2 VGLL4 RPS10-NUDT3 IPPK HELQ TCEANC2 CTTNBP2NL IKBKB NAXD LRRC8B SEMA4B CASP8 TLNRD1 ARID4B TSHZ1 MFAP3 TTC23 CBLB ZSCAN32 SP3 UTP15 GOLGA1 KAT7 ARL13B NAPEPLD PCDH7 VRK3 BRD10 CENPC NUP50 ZNF205 CBFA2T2 THAP2 XRRA1 ETAA1 ZRSR2 BKGD CCNE2 TOPORS KCTD1 MIMS1 POFUT3 RPRD2 ARPC4-TTLL3 ARL14EP PHLDA1 PTAR1 TMEM68 DTX4 RAB2B GPATCH2 PIGC FBXO8 JARID2 UBE2W NR3C1 MECOM HMG20A RAD9A CTC1 CEP97 MED30 STIL SUPT7L C19orf47 ATG16L2 SIRT1 CEP120 PEDS1-UBE2V1 TBC1D24 IRF2 ZMYM1 KIAA0753 TM2D3 MYNN CYTH2 RANBP10 PAXIP1 METTL14 PCMTD1 THAP6 GINS1 H1-4 CDK13 USP45 TMPPE ZNF335 NPAT POLR3F SETD1B NDUFAF4 ZNF410 ZNF81 RUSC2 MBLAC2 KDM6A KIF9 PHF21A CENPQ TRERF1 RABIF ZNF148 ACADSB CAAP1 PTPDC1 TRMT13 SYDE2 SMIM12 CDC14A IL17RA WDSUB1 KMT2E ARK2N GPATCH2L CIPC DLX2 LYPD6 KLHL24 ZNF800 INTS6 HINFP LIN37 ITGB8 ZSWIM4 TECPR2 PRR14L EAF2 CUL9 FLCN ZNF460 ATAD5 QNG1 TPBG GTPBP10 LMTK2 ATG12 GATAD1 SETD6 TIGAR ABCC5 THBS1 ANKRD40 NKIRAS1 FAM111A ZMYM5 NCK1 TGDS TOP3B SPEN NKAPD1 LMO4 NIPA1 ARMC5 ARID4A ACYP1 SPIN2B BANP RPUSD4 POU2F1 RNF169 ANKRA2 STPG1 SPRTN ESCO1 CFAP418 MAGI3 HERPUD2 FBXL18 IRAK1BP1 CENPA BTF3L4 CNST UBIAD1 WDR27 RNF207 IKZF5 TTF2 PDE12 WDR25 SNX11 FZD5 AKAP10 LCA5 SETDB1 STX18 ADNP TLE1 MTF2 TMEM39A PRDM10 GNE PRKAB1 ERCC6 BRAP MTHFSD DDX59 SYS1 THAP1 PANK2 NLK NAA30 SRFBP1 RPRD1B TUBD1 PPAN-P2RY11 ALKBH1 LMLN ZFYVE26 ABHD15 PHAF1 TBP SEPSECS ZKSCAN1 DEPDC7 EIF4ENIF1 NKRF HMGA2 ZNF770 ZFX WBP4 FIGNL1 NSRP1 FGF2 LRIF1 SINHCAF C15orf61 CEP76 ZNF41 GINS3 ADPRM SMURF1 PDE7B FBXO42 DCP1A C2orf76 ATG14 DHDDS RNF185 ATF1 ADAMTS5 DSTYK PTPN14 TMEM161B TSLIG2 L3HYPDH ZBTB2 DCAF10 PUM1 DCAF16 YTHDF3 TXNL4B STX12 PDE7A SCAND3 CDKN2B FRA10AC1 PEX11B IWS1 DSN1 EPHA2 H4C8 SCAF8 ZNF544 POLD3 FGD6 WDR43 ZNF346 KCTD11 WNT5A ZSCAN26 BICD2 DCLRE1C EME1 JADE1 MED19 SLF2 TTPAL EML6 GXYLT1 EMSY FAM76B YAE1 NDUFV3 AVL9 MINDY2 SH2D4A DNAJC30 WHAMM CIRSR WDR47 AFF1 CYB5D1 DPH3 GTF2E1 PTCD1 BDP1 RAMAC LINS1

Column: 12864_2015_1358_MOESM2_ESM.xlsx-Table_S3-Supplementary_Table_S2_RNAs_potentially_controlled_by_UPF1_STAU1_and_EXOSC5
Genes (26): PANK2 BRAP TSC22D2 MYNN EPC1 CBLL1 SERINC4 RGS2 TSC22D3 ZNF335 NKAPD1 PNPLA3 CRCP ZNF875 EML6 RAD52 RNF207 GORAB AOPEP ZNF473 INTS6 CRELD1 ZNF274 H2AC7 TXNL4B TSTD2

Column: 12864_2015_1358_MOESM2_ESM.xlsx-Table_S3-Unnamed_1
Genes (36): NXNL2 H2AC15 H2BC9 H3C10 C11orf71 ESR2 FAM120C H4C8 UFSP1 MKRN3 H4C16 H4C12 H2AC20 H2AC12 H2BC26 H3C1 H4C9 H2AC13 H3C8 ZBED11 ZBED8 H2AC4 ZNF594 H3C2 TTC32 PEDS1-UBE2V1 H4C11 MBLAC1 H3C7 TMEM186 H2BC13 C10orf95 H2AC8 H2AC21 H2AC17 TRIM52

Column: 12864_2015_1358_MOESM2_ESM.xlsx-Table_S4-Supplementary_Table_S3_List_of_zinc_finger_proteins_under_the_control_of_UPF1
Genes (26): ZNF667 ZNF474 ZNF578 ZNF704 ZNF90 ZNF521 ZNF516 ZNF425 ZNF300 ZNF660 ZNF91 ZNF717 ZNF793 ZNF423 ZNF736 ZNF829 ZNF783 ZNF185 ZKSCAN7 ZNF100 ZNF726 ZNF132 ZNF229 ZNF729 ZNF528 ZNF880
